Paper: PMC11696058
Source: Rummagene, which extracts columns of genes from supplementary tables. Genes are given as human symbols even where the study used another organism, and not in the table's order.

Column: 41598_2024_84447_MOESM1_ESM.xlsx-Supplementary_Table_1-Unnamed_2; 41598_2024_84447_MOESM1_ESM.xlsx-Supplementary_Table_7-Supplementary_Table_7_The_results_of_the_steiger_test
Genes (73): ADA, ARTN, AXIN1, CASP8, CCL11, CCL13, CCL19, CCL2, CCL20, CCL23, CCL25, CCL28, CCL4, CCL7, CCL8, CD274, CD40LG, CD5, CD6, CDCP1, CST5, CX3CL1, CXCL1, CXCL10, CXCL11, CXCL5, CXCL6, CXCL9, DNER, FGF19, FGF21, FGF23, FGF5, FLT3LG, GDNF, HGF, IL10, IL10RA, IL10RB, IL12B, IL13, IL17A, IL17C, IL18, IL2, IL20RA, IL22RA1, IL2RB, IL4, IL5, IL6, IL7, KITLG, LIF, LIFR, MMP10, NRTN, NTF3, OSM, S100A12, SIRT2, SLAMF1, STAMBP, SULT1A1, TNF, TNFRSF11B, TNFRSF9, TNFSF10, TNFSF11, TNFSF12, TNFSF14, TSLP, VEGFA

Column: 41598_2024_84447_MOESM1_ESM.xlsx-Supplementary_Table_3-Unnamed_7
Genes (7): ARID1A, ATXN2, CD40, FUT2, GCKR, SERPINA1, SLC39A8

Column: 41598_2024_84447_MOESM1_ESM.xlsx-Supplementary_Table_5-Supplementary_Table_5_Level_Multiplicity_and_PRESSO_Testing; 41598_2024_84447_MOESM1_ESM.xlsx-Supplementary_Table_6-Supplementary_Table_6_heterogeneity_test
Genes (15): ADA, CCL20, CD6, CXCL11, CXCL5, CXCL9, FGF19, FGF21, FLT3LG, GDNF, HGF, IL10RA, IL18, KITLG, SULT1A1
